Gene lists read by software from the paper's tables and supplementary files (Rummagene). Names were converted to human gene symbols, whatever the organism studied; row order is not kept.

Genes (416): ATP6V1B1, TESC, SLC12A6, MRE11, TAAR1, KCNQ5, INSR, BMP1, IFI16, NACC2, EEA1, TRIM68, RAN, PSMC2, NUMA1, MID2, HUWE1, RNF31, GPM6B, GUCA1B, EPX, GAB1, OGT, NOD2, IL1R1, CRYAB, SIX3, KCNJ13, ADCY2, GABRA1, KPNA4, ANXA1, RPS6KB1, PRTN3, RAB28, FOXB1, NMNAT3, MUL1, ANKS4B, RAB11A, PLXND1, TOB2, PIAS2, UNC13B, CDK5RAP3, DLC1, PSMD14, MRPL20, TBC1D25, LRP4, SUPT4H1, HINFP, MVB12A, ZNF263, LY9, GBX1, DKK1, NFKB2, ATXN7, LAMP3, UTS2, CCR1, F2R, EDA2R, LAMB2, CITED2, CTSS, HAX1, DAPK3, ILK, CACNA2D4, MYO1C, CCL27, GNRHR, ALK, SOS1, VEGFB, IGFBP3, PKHD1, SLC26A5, AGL, GCC1, ANO1, CD4, FGF10, KCNB1, DRD1, UBA7, MTMR2, MRPL41, CYLC2, EYA2, GRM6, PDX1, C2CD3, ITGA6, FXYD1, CHSY1, HORMAD1, ITGAX, MPP3, HTR2B, NDUFA2, CD74, UQCRC1, IFNB1, HOXB4, INTS6, TUT4, PJVK, RPL13A, ZFP36L2, NDUFS2, PCDH11X, PTPA, FBL, HIPK2, OPRM1, TRNAU1AP, BCL6, ABT1, TBC1D16, DESI1, ISCA1, DISC1, YPEL1, SRC, RGN, NUP214, PLD2, PHF3, MYF6, PLCB1, SOAT2, NUB1, SUSD2, CYP4F11, GPER1, DEFB105B, TRPV4, RPS6, CD8A, PITX1, TIMELESS, RALBP1, VPS33A, VPS4B, ANOS1, MICAL1, PRKAA2, PPARA, UBA1, C1QBP, RAB11FIP5, PAFAH1B1, PAGE1, GRK7, YBEY, SNCA, SPI1, SLC26A6, TST, SP1, OR9G4, CD40LG, SPHK1, CDHR1, SPON2, OR1J1, HEXIM2, SMARCA4, CYP11B2, ACACB, FSHR, MMP19, OR4M2, CSF2RA, GUK1, DNAAF3, IFT172, CNN1, DUS3L, GNG8, ABHD5, PLXNA1, NR4A3, CD3E, PPARGC1A, GALNT4, ADAMTS12, TLR10, JUNB, PRKN, SSBP1, NXF1, RPS20, TAAR2, TBCC, S100A7, TGFB3, PRDX4, FER, CXCL12, TGFBR2, TGFB1, BTK, NR1H4, ID1, NUP50, MEIS2, VCY1B, MRPS16, BAD, PHPT1, ATP4B, RUSC1, MPZL1, MAP2K1, BRAF, TGM2, ADM, CACNG4, SOX9, MSN, EFTUD2, TREM2, JAK3, EXTL1, CDK5, EEF1A2, PSMB9, INHA, TAC1, CD81, GATA2, DAO, CKMT2, ROR2, MORF4L2, ELOVL3, GATA6, OR1B1, MRPL21, RBMX, TUBA4B, RNF216, OR9A4, HVCN1, CSPG4, IFT54, AKAP5, LIN52, MTOR, OR1I1, DDOST, KATNB1, DDO, WDR41, MAP3K11, RAPGEF3, SNF8, RAB35, SYNDIG1, CDHR4, LY96, CARMIL1, METTL3, PSAP, EPN2, EYS, CRLF3, ZNHIT1, CEACAM1, FZD5, CAMK2D, SNAP29, PLOD1, PDGFA, VMP1, EDNRB, RPS17, ESR1, SRGAP3, SIX1, MFGE8, AHR, CD1E, MAPKAPK5, CKAP2, PRKRA, TNRC6B, SCN5A, LIMS2, MBOAT7, CPS1, SELL, CARD8, BMPR1B, RPP40, SIN3A, GCK, OR8D1, PGF, PARP1, CBL, GJA1, FLT3LG, ATP23, NEK9, TBX1, THY1, ABCG4, LIPT2, AGT, AEN, PRKCQ, SCYL1, SELENOI, HAND2, NUP98, MCMBP, WNT3A, STX16, LBX1, ZYX, FNBP1L, CACNG2, HBD, NOTCH1, OLFM2, GET3, ACP5, HCN1, MYADM, DHRS13, EXOC3L4, TNF, BNIP3, GTF2H1, SOD1, TSSK3, EZH2, MAPK11, ATAD2B, SNX6, BBS7, RAPGEF6, HERC2, ABCD3, SEC61G, MAPK9, RDH10, ANGPT4, SIRT6, ARK2C, DHX58, NIPSNAP2, PPP1CA, FANCA, DHTKD1, RHOJ, GP5, PYDC2, IFNA10, CALM3, URI1, IBTK, GABRB1, CTSC, CBLB, KLHL27, TBX20, CD34, GATA4, TSPAN10, GRM1, ZAP70, MCTS1, AKR1B1, LMTK1, LRRTM4, ELANE, TAF6, SUZ12, ZDHHC8, PODNL1, HTR6, KCNB2, SCNN1B, CXCL14, HTR2A, AKAP4, USP9X, WWP2, DNMT3B, ATP2B2, EIF2B1, GRB2, HFE, TANK, SLC38A7, NKX2-5, TGFB2, GRIK5, AGAP2, PDE4B, RNF20, SHPK, CDKL5, TMC1, KRT15, FOSL1, CDK12, N4BP2, CNIH3, PALB2
Column: pone.0200003.s006.txt--Unnamed_401

Genes (412): OR1B1, SSTR2, FOXO1, SEC22B, SCO1, BCAR3, TCF4, SLC22A5, SAXO1, IGHMBP2, SYNM, HTR2A, GLP2R, WSB1, MTOR, NUP58, UMOD, F10, RUBCN, DOLK, GPRC5B, INPP5E, ARPC1B, ARAF, GPR55, AMH, PARD3, PTPRJ, TEC, TNR, STAM, MCOLN1, SPEG, IGF1, CATSPER1, AP2A2, OR52N5, FABP1, CD4, TCF15, SYTL5, KCNQ3, NTSR1, TMEM170A, BCL2, CDC6, MVB12A, DGKD, ZHX1, PDE4DIP, LTC4S, F2, ABRAXAS1, ARNT, SHTN1, AGTR2, PKD1, RIPK1, CD276, GGN, NUP62, HMGCS2, PAX2, NSG1, CYBA, P2RY1, GRIA3, MYO9A, IL33, FAP, DEFB123, PLA2G6, FFAR3, LTB4R2, NUP107, MED10, NUF2, RIGI, SEMA5A, CENPE, LIF, PSAPL1, DNAJB6, IFIT3, PTCH1, MARCO, RACGAP1, COL1A1, RABIF, TRPA1, ANAPC7, VPS4A, AQR, RPL7, KCNA1, KRT3, GJA1, UPF3B, MMP14, CCL15, MEGF8, CXCR3, RIPK2, SNCG, LHX3, SPO11, TOMM7, GRB14, STXBP1, KCTD1, P2RX3, RAB21, JAZF1, FHOD3, HTR7, GAP43, REST, CCNF, KCNH4, WNT8A, FXR1, MAP6, SNX16, MMD2, IL2RG, BMF, SORBS2, ADPRS, PLXND1, MYCBP2, DHX38, MYO10, GGT5, ALOX12, KPNA5, BCOR, CA2, RECQL, CDYL, HESX1, HLA-DRB3, PSMF1, SYT16, PLAU, CCL1, MET, STS, HTR2B, EEA1, AKAP1, SLC25A11, TRAF1, ACTN1, SLC25A52, AQP11, RTF1, UBASH3B, CXCL5, TOP2B, KREMEN2, POPDC1, SLC6A4, UBE3C, RPS3, CAMK2D, DUSP5, EDNRB, USP54, EHD3, ADAM17, RAB27A, GLRA1, APOE, PTPRO, PEA15, APEX2, PSMA3, COL2A1, TAPBP, DEAF1, PIK3C2A, ARIH2, APPL1, MRPL45, IL3, FURIN, CFTR, STAT3, GTF2H2, CUX2, GLA, ZW10, FHL3, GMFB, CAV1, TBCK, KIF24, ADAR, BCL2L11, GTPBP4, CORT, NSUN5, TENM4, TAF11, TTN, KCNS2, ABCC11, HELZ2, STK11, RAB8A, ENPP1, CERS2, KMO, CSK, BDKRB2, ZNF8, MYOG, UBE2T, HIF1AN, OR2H2, PRIM2, DEFB113, ID2, CPA3, UGP2, ATAT1, ACER2, PLD6, CCL14, SLC4A7, VPS33A, IFNL1, ZNF207, ATIC, ORC2, ATP2A2, NME7, CNOT11, RGS14, MKKS, ESR1, SETDB1, LRP6, INHBB, CACNB4, TP63, SLC8A1, NOB1, SLC17A3, PRF1, PID1, DAB2IP, SLC5A7, TESPA1, COXFA4, BTAF1, CLDN16, CTTNBP2, MAFF, CHRNA7, EPB42, HERC1, ARRB2, NRXN1, CYP7B1, OR2T3, ARHGAP15, FGF3, ABCG2, SFRP2, MAP3K12, SKI, IQGAP3, SLC19A2, EDEM1, PLCZ1, VEGFC, CATSPER2, PCDHGC5, CCK, ALDH3A2, IARS2, PIP5K1B, OR2A7, FGF7, TACR1, ETV6, FGF2, FKBP6, PLK2, DPY30, KLK7, MED25, HOXB13, CKM, PSMB3, IL23R, PLA2G2D, CD55, BCAP31, NLRC3, ID1, TBCD, FDXACB1, FADD, LARGE2, ELOVL1, WNT7A, NKX6-1, SOX9, CYB5R3, GATA1, PSMD10, ABL1, TGOLN2, GJC1, WDR48, PREX1, MAP3K20, ARSL, AP2S1, NR2F1, ANXA1, TFAP2A, ALDH6A1, RAB1A, WAS, NR1D1, BRCA2, EIF4B, GNAS, RDX, CADM1, VTN, ITGB3, USP5, KLHL22, CREB3L1, CHRNA3, CYP27B1, ATP8A2, DNMT3B, LAX1, MCM10, MEF2A, FGD1, MAP2K3, AKR1B1, DNAJC2, MIDN, PDE5A, ARHGEF5, MAGOHB, ENO4, CREB1, RPS11, EGFR, PSME3, WWTR1, ROBO3, CPEB4, SNX25, BTN3A3, CEP120, SLC30A8, KYNU, CBL, SFTPA2, SCAF1, INTS2, SNRNP70, CEBPD, VEGFA, DDX39A, OR2M3, PSMD12, STK4, GDF10, TNFAIP3, TLN2, IMMT, CD3D, ATP5PD, BNIP3L, ZFYVE28, IL4, PDE4B, SDHB, FGF20, YWHAQ, IFNL3, ZNF335, PIK3R1, B3GLCT, RAMP1, PTGDR2, ALDOB, RNF133, HSPA2, VANGL2, RPLP1, CSNK1G2, PDE4D, P2RX7, EHMT1, PF4, IRAK1, AIM2, KCNIP3, GAD2, TMEM150A, INPP5D
Column: pone.0200003.s006.txt--Unnamed_402

Genes (422): GSTP1, WARS1, EVX1, HHEX, OR8B12, MAP2K2, VLDLR, CLN3, LRRTM4, JMJD6, AKT1, C2CD5, CCNE1, CDC42BPB, PSMD12, RPL27A, PDE3A, RNF19A, TNIP1, H2AC1, CDK5RAP2, HIF1A, SLURP1, NFKB1, IER2, H4C16, KLHL10, NPC1, CNOT6, UBE2L3, TBL1X, PARD6B, CNOT6L, U2AF2, TMED2, PHLPP1, TICRR, BMP5, OR51E2, GMEB2, SNW1, DMC1, AQP5, APOA1, CHRNA4, CXCR5, DYRK2, SSTR2, RNF13, COQ5, AARS2, H2BW2, MASTL, PTPN6, WWTR1, AQP8, S100A10, BRINP2, TAS2R30, MDM2, GPHRA, LAD1, L3MBTL1, NGFR, CDK7, CACNB3, ZPR1, SOCS3, PSTK, PON1, FN1, OR5H2, ACTN3, DLX1, FGGY, PTPRM, PGM1, VASP, FGF10, CSF1R, NDFIP1, ZNF735, CD209, NUDT4, CXCL1, DAXX, TNFRSF4, PLCD1, TP53INP2, OTUB2, EARS2, SIRT1, MINPP1, TYRO3, LITAF, CNTN2, ECSIT, RCAN1, SV2A, SYNGAP1, PLAA, ITGA6, FAU, RAE1, HNRNPK, FAS, SIRT6, MAPT, HMGCL, SH3YL1, GATA3, SMG8, LHX2, EIF2AK3, SERPINE2, DDX3X, ADCYAP1, MAPKAPK5, NOS2, RAB10, KLK5, ERCC4, DCUN1D2, EDN1, SARM1, NTN1, GABPA, PTPN1, PPP2R1A, DPY19L3, MAFA, CXCL6, LETM2, VMA22, ARIH2, PIP4K2B, LIAS, HMGB2, GP1BA, DCN, TIA1, KHSRP, NFIB, CCL16, HIGD2A, RNF114, DOK4, TMEM33, FGF16, CHD4, DNAAF19, FCN1, HSD3B7, HIF1AN, DVL3, TENT2, SUCLG2, ATF5, TGFB2, RNF5, BCAS3, JUNB, IL33R, GNRH1, PLA2G7, RAG1, SLC5A5, MAPK7, EFNB2, HPN, CLEC4E, ZDHHC12, CTIF, AGPAT2, TAF11, VCAN, VCL, TBX2, RABAC1, LPAR1, DYNC1I2, GNA14, CAV1, PPAN, RSPH9, TLR6, H2AC17, FZD7, GPER1, HOXA6, INSR, GUCY2D, PTAFR, DUSP22, OR10X1, OPN3, SEC13, SWI5, LATS1, PDGFRA, LTF, BAG4, MAPK10, SDF2L1, U2AF1, JAG1, HERPUD1, MMP19, KLHDC8A, SIRT4, ANKFY1, IAPP, EPHB1, BRAP, PAK1, INPP5F, CHRNB4, KCNJ18, TLCD3B, UCN, PTEN, MAPK3, CDH16, EFNB3, MYO1C, ENOSF1, CD2, SRC, PYGM, BTD, HMHB1, MYOD1, HEXA, TYROBP, POMZP3, SGK1, TWF1, ZFYVE19, MRPL22, UQCRFS1, VTI1A, MED16, PRAMEF25, ITGA1, RECQL, PAK4, FGF22, NEBL, RTTN, NCOR1, VWF, RPL36A, DMRT1, MRPL49, KIF26B, WDR43, BMP15, CHUK, AGPAT4, CPAP, CDK15, KCNK7, WRAP53, HNF1A, FZD1, PSMB2, NPY1R, PSME3, MC4R, SLC16A11, DNM2, NCBP1, SREBF2, ABCA1, LGALS4, PHF13, BUB3, ZBTB16, HSP90AA1, SLC5A2, TP73, PER2, SLC32A1, ATP6V0D1, LPA, MAP2K5, DHFR2, BLM, PPM1L, CD47, TBC1D10A, SFTPC, TBCE, PAG1, OR6B1, ITCH, SUPT6H, MAPK8IP2, AR, PRMT7, RPL4, HCN2, CAMK2B, TRPS1, DUSP15, BSN, SCN5A, NPHP3, POLR3A, APOA5, GLIS1, CCNB1, ERBB4, MSH2, SGK3, TRIM8, TTC8, TTBK2, USP19, STXBP4, FBXL15, RNF112, APLP2, ARID3C, BCL2, EPHA3, NUP93, PSMD7, NDEL1, AGT, RICTOR, APP, SLC25A27, F2RL2, ABCG1, DCC, TULP2, NPRL3, PDZK1, SNX14, SYNC, COL5A2, CCR7, ADA, PALM, ID2, TGFB1, GRIN2A, S1PR2, EXT2, DNAH5, PARD3, GEN1, FZD4, KCNAB1, CYS1, PTPRN, DRD5, SIK1, KRAS, LBP, CRY1, SNCA, SLC5A7, RAB8A, C3AR1, MSX2, MICAL2, FOXA2, CALHM5, ERCC6, TNFSF8, PLG, RPP14, POLM, KLHDC7B, SMPD2, FOXM1, UBE2B, PI3, HINFP, RCOR2, SMO, SETD1B, PIK3C3, S1PR1, ATF1, AIRE, FSHR, DNM1L, ZP4, DLG3, LEMD2, MIS18A, VDAC1, LSM1, KIF5B, TRAIP, SLC6A6, POLR3F, ICAM2, MDH1B, MTA2, UBE2G2, ARPC1A, AP1B1, ITIH1, SPTY2D1, SIN3A, CACNA1F, NR4A2, ETV7, ITGA7, NKX6-1, EDN2, KIF20B, IFNAR1, SLC4A7, RGS12, CLIC5, ARID1A, BBOF1
Column: pone.0200003.s006.txt--Unnamed_403

Genes (409): OR2AT4, NRXN1, TOP2A, FGF9, ENTPD2, TBC1D21, ARL6IP1, ADIPOR1, BCOR, AURKB, ARHGAP10, MECR, CD2BP2, CMA1, H2BC14, TBC1D14, FOXC2, PRKAA1, RAB12, OSGIN2, GRIK2, PLCB1, DDX21, RIMS2, TUBD1, IL20, CBLC, PTCH1, MDFIC, GLI2, CDK5R1, RDX, PLA2G4F, PASK, CUX1, KCNK5, ANXA1, TXN2, POU1F1, DVL1, SLC12A2, ZNF280C, LTN1, GSK3A, IFNA13, PCLO, ALOX12, CYLD, ATP1A3, PDGFB, CHST14, ABCA7, NEFL, STX4, S100G, NCMAP, ATP2B1, SSH2, SAXO1, PEX13, LOXL2, GOLGA2, MMP15, CD69, GLP1R, SLC30A7, CXCR5, AGFG1, ALDH3B2, EHMT1, CLDN7, IFNA6, GTPBP10, RPS27A, LAT2, AR, RCHY1, PGS1, SUPT3H, SRGAP3, SH3PXD2A, UTS2, CTSB, TMEM106B, TSSK2, VTI1B, MVD, GCLC, CTSL, ULBP3, CLEC3B, MST1, PCSK1N, ATL2, CNOT8, ACER2, CYP4F11, GPSM2, DDX3X, TMEM37, KAZALD1, VPS25, NFKBIA, NUMA1, OR5AP2, NRIP1, GCHFR, MAPKAPK3, UBR2, C6orf89, GRK5, CARD10, RPL8, FGF23, DNAH17, CRYGB, SMARCA2, TRIP6, BPI, CAMSAP3, ZNF536, ACTR1A, UNC13D, APOL3, HDAC4, NEK6, CALR, ANAPC2, HIP1, PIWIL1, CACNG3, OASL, PGAP6, PRM3, SLC4A8, MAPK3, SYT9, RPL3L, INPP5K, MRPL19, STKLD1, ST3GAL5, SCEL, SUPT5H, ANK2, SPINT2, SLC16A1, SLC2A6, CAMK2N1, HNF1B, FGFR4, HFE, CCL20, THRA, CPB2, THOC1, TUT1, OLFM1, HSPA9, FOXP2, GPR61, DNAJC27, PPP1CC, TPGS1, SLC22A23, CCND1, PIM1, CEP164, RPS20, SYT4, ANK3, COX8A, OR5T1, PTK7, BNIP3L, PRRX1, PIK3CG, CACNA1F, PAX7, SEMA4A, TAPBP, PDIA3, UQCR11, RET, PXDNL, IFT54, ARRB1, APC, CNTF, TRIM71, TMEM97, TP63, ELP1, CXCL8, AKT1S1, LRRC17, E2F4, FABP1, PLA2G6, ACOX2, IPPK, RGS9, SETD2, PSMB8, TLX1, CC2D2A, ADCY3, CHRNG, BOD1L1, HOXB4, IFI16, GDF2, PHOSPHO1, SLC22A17, HUWE1, PEDS1-UBE2V1, NDRG1, SEMA3F, SMARCA5, INS, DTL, SIX4, SACK1B, ORMDL3, SLC67A1, MYO6, CLIC4, UQCRH, HAS1, SEPSECS, KCNAB2, PA2G4, KIFC3, XRCC5, CASK, VLDLR, UCP3, COA6, CEP57, SEC23IP, SCN5A, TMOD2, WASL, FAM13B, TRPC1, ADAR, FAM9A, ARHGAP39, AMFR, QKI, POLR2D, SMARCC1, UPRT, TBX21, CNIH1, KRTAP5-8, SLC18A1, ERP29, CACNA1A, ARHGEF7, USP49, POLR2C, SULT4A1, FEZ2, RPS19, CDKN1C, SIK1, ATP2A2, IFT57, ZEB2, PDE2A, CD36, MICAL1, PRDX3, KCNJ15, DYNLT1, DNM3, POT1, ALDH1A3, NSD2, NBL1, EIF5AL1, LATS1, PRAMEF11, SLC39A3, DLL1, NKX2-5, ATP2B2, CCR6, KITLG, TNXB, NPHP1, TK1, TICAM1, FBXW7, DHX16, TIAM1, NFKB1, TIMM23, ATP1B1, ACOD1, SLC9A3, ZDHHC2, ABCG1, B4GALNT2, RPL11, TCP1, CLRN1, SCLT1, GLP2R, SYCP3, SHARPIN, SLC25A31, STK4, PCDHA6, PIGV, RPS23, AEBP1, NPNT, TWIST1, CLASP2, CHD1L, KLHL30, CHRNA5, BCR, BRAF, HACL1, EHD1, OR4C46, PRKDC, SGSM1, MUC4, TAS2R13, SOX4, HSPA1B, KCNH4, RANBP2, KIF14, UVRAG, PAF1, INPPL1, STX7, SMYD3, CD180, FXN, NFIC, RPL38, PDCD6, JAKMIP1, SGO1, STRC, WEE1, SRF, MVB12B, BRD4, SUCLG2, TNFRSF11B, KRT9, CLTC, MAPK8IP1, PRAMEF7, CDKN2B, MOCOS, NOTCH3, MUC17, ATP6V1C1, STX1B, PGAP2, ERBB3, P2RX7, IL10, JAGN1, GNAO1, SYT6, ALX3, FMR1, RPS27L, AREG, PYY, BRD8, LRRK1, SLK, HCAR2, SLC26A8, MED24, PGLYRP3, TMEM235, CDKL3, NKAP, PRMT1, PRND, RHOU, HSF1, NCKAP1, TCOF1, SMARCB1, NOTCH1, PRKD2, HK2, KMT2A, FXYD3, TBX1, CD14, WDR97, NCK1, RPL28, TNRC18, MRPL9, ITGB3
Column: pone.0200003.s006.txt--Unnamed_404

Genes (417): AP3M1, CNIH3, CNGA1, DCUN1D5, WRN, THRAP3, TP63, SERPINA1, HYAL2, CDHR5, CREBBP, TAB1, MC3R, MYD88, ARFGEF1, NANOS1, CRELD1, DLD, AGBL2, ZDHHC9, PRKN, TMSB4Y, ACTB, INSR, SKIC8, GGCT, CD28, LMOD3, CHL1, ACKR3, EDDM3A, PEX10, GPR26, L3MBTL1, DRD1, ADRB2, EPHA4, CFTR, CPEB3, TLR4, NDUFAF3, ADCY2, LRWD1, RNF5, PDE12, THRB, MCL1, GBA1, PHYHIP, S100A7, PIK3CD, IFI6, HCK, PAK3, CYP1A2, PRDM1, APP, CLDN18, TMEM175, SLC18A1, TYK2, WASF2, TACR1, PROK2, PSMD13, NOX4, TUBB8, MYH11, SLC13A1, SLC26A8, HCRT, AUTS2, GBP7, GABRA6, CUL1, RPLP0, CITED4, FLNA, DYNLL1, TLR8, GRB2, CREB3, WNT2B, MYO5A, DUSP19, PTPRN, TIAM1, TBX5, ENO1, WDCP, C1QBP, ACSL4, P2RX2, LNPEP, PSMB10, ZCCHC18, FBH1, NOS1, WDR55, PTTG1, CADPS2, CTCF, PSMD3, DOK1, CXADR, CCT3, CDC45, IL19, ASXL1, RIPK3, RUVBL2, DHRS7C, HIF1A, FARSA, STMN1, GOLGA1, SPRY1, PTPN6, XCL2, SCFD1, MAP4K3, NUBP2, NYAP2, SORD, ESAM, SLC25A17, ZC3H12C, FGD2, NEUROG1, ZNF148, PSMD8, KCTD12, GNA11, SOCS4, USP49, PTX3, NMUR1, RRAS, CHKA, PODXL, DAB1, SLC35B4, SALL4, UBE2N, POLM, CEP290, ST3GAL5, PDCL3, ESRRB, ZP3, TPCN1, CEMIP, CDC42EP5, SARM1, FZD5, PLA2G12A, NEUROD1, PTEN, RARS1, HNRNPK, MAPK3, RHEB, BRSK2, REST, BAD, POLR2J, PABPC1L, KCNH1, WHAMM, GABRR3, ZNF18, RASGRP2, F3, PYDC1, PXN, GDF3, SBDS, CHN1, FLT1, NRG1, APOA1, HTR7, RNF14, LMX1A, PSMG2, DDX6, GCH1, TOM1L1, SMURF1, TPX2, SYNGAP1, RNF168, CD74, GORASP1, SUPT4H1, NECTIN1, USP9Y, SESN2, CCL8, STARD9, XRCC5, BIRC7, MAP2K3, GPX1, FFAR2, OR10P1, IPO4, OPN4, KCNU1, NGF, FAM170B, KIF18A, ATP5MGL, CXCR1, NR4A3, EMP2, EDN1, FOXG1, CA9, NXF2, ABLIM3, DSTN, TRPM3, WNT8B, EFNB2, AFF3, SRP19, ITGA3, CAB39, EPHA10, LRP8, HYAL4, MAP1B, PBX1, ING5, HNF1B, FZD6, RPL23, SSC4D, HAVCR2, AGMO, MAMLD1, WNT16, RARG, NCOA2, ERFE, CLK2, SMAD4, DEPDC7, OTUD4, ARHGEF1, OASL, PTPRC, UQCRH, INS, SYT8, ANXA3, MPC2, PDPK1, H3C1, TAC1, TNFRSF1A, EP300, GABRA1, SIK1, GGT7, FFAR4, HMX3, NOX1, BAK1, SGMS2, MIS18BP1, CX3CL1, TUBG2, ARHGDIB, RBM15, PINK1, BCL2L1, SPINK2, MAN2A2, DNAJA1, HRC, RPS6KA5, NUP88, FNIP1, BCL2L2, COX18, SCN5A, SLC2A2, ZDHHC8, USP6NL, PHOX2A, TRAF3, CHMP3, DAGLA, MITF, TRIM32, ROBO1, VAMP7, SMYD2, CARD11, GDNF, GPER1, GRIA1, PTGER2, RTRAF, TMBIM6, ASTN1, SLC12A6, PHOX2B, THEMIS, WFDC13, P2RX7, DCTN5, NFS1, PAX9, SLC1A2, ANXA1, FKBP4, SYT2, PELP1, PSMD1, STK3, PTPRK, IL17RB, CD4, KLHL6, IFNL1, SYK, PLA2G10, CHST9, CHMP4B, SRBD1, TSC1, P2RX6, OPRK1, PPT1, CIT, FAS, PLAU, PDHA1, ARHGAP22, HRAS, UTP20, ANAPC2, HSPH1, EPHA2, ATOX1, LMOD2, ATOH1, ATG7, EEF2K, CLTA, PAX2, CAPN3, NLGN4X, TNFSF13B, CLK3, FGF7, KLHL28, DTNBP1, ETS2, HLA-DRB3, SLC12A1, ERLIN2, FTHL17, ATP6V1G1, ITPR2, HPSE, ROCK2, SMARCA4, NDUFB7, BCL6, GAS6, MUC12, PREB, COX6C, DICER1, GSK3B, AKT1, CCL19, RERE, PTPRZ1, HSD17B6, SLC27A1, OR2A42, IL12RB1, NDRG1, OLR1, FLOT2, MSX2, SNTG1, INPP5K, TSHR, CCL11, CSK, PA2G4, C20orf173, RELA, S1PR5, GGT1, CITED1, CDK7, NCOA1, TPSG1, ELANE, COA1, JAK3, TK1, GPR17, OR10H1, GPAA1, TAS1R2, KIFC3, TMED10, HMOX1, NCKAP1L
Column: pone.0200003.s006.txt--Unnamed_405

Genes (415): IL1B, LEP, AXL, NFXL1, LCK, MAPK7, SLC25A41, CLIC1, OR52I2, EIF2B5, HERPUD1, KCNH2, PSEN1, DLD, NOS3, TENM1, ZFHX3, FURIN, H4C9, DBF4B, TFAM, LAMTOR2, UGT1A1, TC2N, MDM2, COPS7A, NT5C, TAF6L, DUSP26, PI4KA, GPR25, SLC9A1, PSMC5, ESRRA, PYGO2, VAV1, MRPS18A, MTCL1, ATP6V1C2, P2RY1, ATM, TUBA4A, DNAH3, IGF1R, APP, TNIP2, CHRNA4, ZC3HC1, CRIPTO, MGST2, XPO1, CCL4L2, CAMK2D, AMY2B, IFT20, DDX43, IL13, REEP2, LRRC8A, HDLBP, PPP2R1B, TVP23A, SDF2, PLCG1, ATP4A, TDRP, SERPINF2, SPARC, USP17L2, REEP1, TPM1, GEN1, CD80, RAD1, TAS2R42, SCN2B, BMP7, DVL1, ZDHHC1, IGLL1, ADAMTS1, ZNF141, TF, MED17, GPD1, THAP6, LRRC7, MRPL54, LRP2, PPIE, HMBOX1, CLOCK, CARMIL2, CATSPERB, LDLR, RHOXF1, FGF19, PLAT, NDUFA6, SLC4A10, ASCL1, NFAT5, CPN1, CXCR2, PIK3CA, PIAS3, BRCA1, STEAP4, HGS, CNNM4, CNOT7, FGF22, STX7, CD151, FLRT2, CLTB, TMEM8B, H2BC1, PTH, PTEN, PTPRE, VAMP2, RPS6, TGFB3, COQ5, UTRN, IDO1, SLC24A1, SNX31, RAVER2, PRKN, YES1, TAC1, DMD, SHROOM4, RBPJ, TAB2, CHSY1, RAB3GAP2, PHETA2, DLG4, RAC1, PRKCG, NELFB, SLC25A6, DDC, UBXN1, IL6ST, MRPL22, HOXA11, TACR2, ROCK1, GLMN, HIP1, ICAM1, TRPC4, HSPA1A, RPS4Y2, EXPH5, PLD6, HMOX1, PSME4, MSN, NCS1, KYAT1, AKIP1, ZNF257, PRKDC, TRANK1, ZFPM2, BPTF, KRTAP4-11, IL15, SNAP29, GABRA5, LMOD3, NECAP2, VRK2, LIMCH1, TENT4B, AKT2, UBD, SMAD3, CNR2, ZBTB38, CSNK2A2, IFNLR1, PPP3CA, PRKACG, CENPF, SUPT7L, DAB2, PDE9A, THBS4, GPR4, PSTK, PLCB1, ZFP30, CYCS, PLA2G5, SNAP25, SLC35C1, BARD1, TINAG, TNFRSF14, TP63, EDN1, TLL1, EIF2AK2, GNA13, CCR7, TSG101, BRIP1, H2AB3, SEC14L1, PLAU, GNGT1, LILRB2, CACNB4, WASF1, ORAI3, NDFIP2, MED1, AMPD3, PACSIN1, CAMP, H4C4, LEF1, KIF25, HOXD10, PRKCD, DZIP1, PEA15, AQP1, OR8D4, IL18, BDH1, PCDH12, ARPC5, CTSW, TRH, TGFBR3, HMBS, H4C2, AGR2, OR5T2, AKR1C4, ADGRL1, IQSEC2, PHF20, STX1B, DNAJB9, ALDOB, ATP11A, HACD3, HEY2, CNTF, SEZ6, CLIC2, ATP6V0A1, NSMF, TRPM6, FZD5, RIPK1, FAR1, LIPC, RPSA, BLNK, OR11H7, USP33, FOXA1, AURKA, TNFRSF10B, CXCL16, CYB5D2, SLPI, BMI1, BCAR3, CCL19, TRIML2, MAPK1, ZNF274, LILRB1, CBX1, FCN1, AP2A2, BMP2, MAP2K2, PITX2, CDK6, ARK2C, BAX, MSX1, ACSL4, HOXC13, NFATC4, LRRK2, SF3B3, SLC5A5, PTGER2, ARHGDIA, PEMT, PRDM14, PSMF1, CIB1, ROBO1, ATP5F1D, DISC1, CGNL1, AGK, CSRNP2, OTULIN, CAPG, LEPROT, MECR, CXCL3, CACNA1F, POLR2C, POLR2A, XRCC4, SHC1, ADH6, GTF2H2, ZNF253, NPC1, KCNB1, TRPC4AP, HTN1, TSR1, ADAM17, ITM2A, ABCA2, RNF121, MASP1, USP5, TP53INP1, RPL22, MAPK3, HDAC6, ANAPC15, BUD23, HRH4, CHMP1B, TRIM56, CDK5RAP3, DPYSL2, ZNF536, JKAMP, UBA1, DIAPH2, PIK3C2A, KRT16, MRPS23, GABRA6, CBLN2, SLC36A3, VRK3, C4BPA, TBCE, PPP1CA, ESR2, SFRP2, CYP7A1, ABCG1, HDAC2, NUP133, CCDC88C, PFN2, TCF7, RER1, PLPPR5, WNT2, ALDH3A2, SLC25A33, SCN1B, ABL1, TUBB2B, OR10AD1, CCNA1, NCR3LG1, CKS1B, LBP, OCRL, PRKCQ, TRIM5, CD320, LIMD1, GNG8, PPAT, ST14, TNFRSF1B, CD55, CLCF1, FN1, HCN4, POGLUT1, FAM76B, IGF2, GPIHBP1, CTNNA1, RAB3B, NPM1, SCARB1, BBIP1, HS6ST2, CASR, PDP1, RAP1GAP, WWTR1, HLA-DRA, EXOSC8, MRS2, CAPRIN2, TRMT112, CCAR1
Column: pone.0200003.s006.txt--Unnamed_406

Genes (415): CAV1, PDIA3, PALMD, SNRK, PRKCA, PER2, CCR10, MCOLN3, GREM1, PKD1, ADRA1A, TYRP1, CRABP2, EPHB2, ODF2, IL15, F2, CCNL2, AK1, NUP155, MAPK14, GABRA1, GLA, HMGB2, AMFR, RAB3C, RAB1A, MRPL54, SLC15A1, OSR2, CCND3, SLC25A2, PARP3, GSS, CAT, KIF23, SNAPIN, TGFB2, RAB4B, KLHL42, ADCY4, KCNJ11, CYP11B2, CELA2B, ATM, PROX1, FLT3, UBA52, EIF4H, PTPRG, BCL2L1, TRPC6, ZNF565, H4C5, RNF180, PPP3CA, ITGB3, PMAIP1, CDH1, E2F8, PSMD14, MED10, KCNMB1, CRHR2, MTHFR, HMGA2, YARS2, MAP3K7, P2RX7, CALB2, SYTL4, GPLD1, PYCARD, RASGRF1, CCN2, HRH2, MEX3A, GSC, SMYD2, PEMT, HLA-DRB1, PIK3C2A, NMRK2, PSMC1, KYNU, USP19, CEP57, CBY1, ADCY2, CHMP6, CENPF, ELAVL2, CAMK1D, PITX1, PLK1, DRAM2, MESP1, FGF7, KDF1, IL20, TBCC, NUP205, COX8A, DIS3L2, DGKK, ABHD2, TGFBR3, WNT7B, RGS14, LRP1, COA3, COL11A1, YWHAZ, SPDL1, HSD17B10, LRRC19, EPHA7, SEC24A, CDK6, PDE5A, GNG2, USP2, ZBTB1, MRPL44, H4C12, MSX2, KCNMB3, KDM4A, HPS4, TRIM32, F2R, PEX2, LCN6, MT4, DBNL, RRS1, PBLD, BCL6, SATB1, PTEN, SSBP3, HELB, TBXA2R, SCFD2, PDE6H, LDLRAP1, FOXF2, SBF1, UBE2G2, PRKX, CACNB4, PADI4, TNFRSF1B, CSTF2, TNFSF15, ADIPOR2, PRELP, GATA1, CD36, SDC2, PIP, SLC45A3, INHBA, EDN1, CYP26A1, RAPGEF3, AKR1B15, DDR1, HPX, CENPW, EIF3F, ATP6V0A4, UPK2, CIB1, TRAPPC9, APOA1, BGLAP, CNTRL, PARK7, HIPK1, KL, RNF220, GSN, HMBS, NCKAP1L, POU4F3, TUT1, ACVR2B, SRD5A1, RYR2, ATP5IF1, JUN, ILK, OSR1, CTDSP1, PCSK9, RILPL1, EED, ANO4, RAF1, CHAD, ATP8A2, RAP1GAP2, PDLIM5, LIPC, RPL39, HSPA2, H1-3, RAB43, PCDHB1, CHCHD6, NEURL1, CDH3, RAD21, GLMN, STXBP3, CXCL10, ABO, BRPF1, CYP1B1, RAB7A, GAS1, TIPE2, CNTN1, SH2D1B, BDNF, AGER, FERMT3, CAPN3, APOC2, PPP1R15A, MTNR1B, GPAT2, BRAT1, PIN1, CD2, TENM1, ATP6V0E2, PAFAH1B1, FUT2, SCYL2, CACNB2, BCL10, NSF, WAS, DPP4, SLC39A8, KIF15, GABBR2, B2M, MAPRE3, KDM5B, CREB1, FOXJ2, ABCB4, FRS2, SVBP, TBX20, SLC7A7, CEBPA, CYP2J2, PIK3CG, RUNDC1, OR5D16, LMCD1, SMDT1, GPR176, RUNX3, KCND3, IRGM, H2BC12, DMRTB1, ASB2, KLK13, ZNF724, PPFIA1, GPKOW, IL17RB, MYH9, ARHGDIA, PRKCI, ATP5ME, SAA1, GLRA2, UBA3, HIKESHI, FGF17, NRP1, DNMT3A, DSTN, TAF8, HINFP, PATL1, LBX1, NFASC, CTNND1, SEC61B, MAP1B, CXCL8, VEGFA, LETM2, GRIN1, SULT1A3, CDKN2A, FOXF1, LCK, VPS13D, PCNA, MED24, EPYC, FOXM1, NUP58, SCARF1, SULF1, CABP1, CNTNAP2, ZNF276, PLA2G4D, HRG, OR5F1, ME1, IFNB1, BLOC1S6, FZD10, RPS6KA5, RHOA, MRI1, TESK1, CDC42, KIF26A, DCAF1, ABCA7, RANBP1, C9, ADCY1, ZP3, SLC37A4, TPRKB, PYGO2, COMT, MARK2, CTTN, OR10T2, BRCC3, ZXDC, STOX1, PTPRC, SOX3, FABP3, KIFAP3, SIAH2, RIPK3, CDH23, MAPK1, ATN1, NLGN4Y, CATSPER4, IQSEC3, DRD2, JAG1, ZC3H14, PRKACA, RGS2, CALCR, BCL2, CDH4, SMC3, FGFR1, NCKIPSD, TBC1D15, ABL1, NRG3, MEN1, TOMM22, MAD2L2, TRAF2, PPP2R2C, ETNK2, DLG2, WIPF3, TSPAN32, HGSNAT, LTB4R2, AMD1, GPSM3, PSME1, DDI2, POU4F1, ALDH1A2, NDRG1, AREL1, RPL12, OR4K15, PSAP, ASCL2, SLC9A1, TEK, RUNX1, HMGN3, SHROOM3, FGG, BTC, C3AR1, CNTN4, GAK, KLF4, CSNK2B, TUBA1B, ERBB2, PPP4R1, HSP90AB1, TYROBP, DUSP9, PPP1R11, SDK2
Column: pone.0200003.s006.txt--Unnamed_407

Genes (400): COL6A2, ZNF268, B2M, MRPS31, EHD2, CDK3, PRKAR2B, VEGFB, LYN, SEC61A2, PAX2, BMPR2, TRPM8, WNT7A, H2AZ2, CEP112, LCAT, RGS8, LILRB1, FOS, PICK1, IQGAP2, PI4KB, MPHOSPH10, TSPAN6, NDST1, ARPC1B, KRIT1, XDH, RAD21, DEFB4A, RAB11B, IL21, FBXW7, CEP120, CD14, GPI, TIMMDC1, N4BP3, TARDBP, DGCR6, RGS6, ADAM10, PSMB5, GLP2R, NPEPPS, RGS14, IFFO1, OR5AP2, KNL1, PTPN2, CALHM1, ANKRD1, GTF2A2, AIF1, RNF128, CLN6, FOXF1, NTRK3, SLC30A1, CHST11, GNA15, SMAD3, MAP3K8, GNAS, PHC1, OLIG3, SEMA6A, ACSL5, GALNT8, NDUFAF3, TTLL11, RAB11FIP5, CCNB1, H3-3B, VEGFA, RPS15A, RIN3, GRIK5, SDHB, BMP1, THBS1, OLFM2, HBA2, INTS3, ASZ1, CXCL10, MARF1, YY2, ANAPC10, CCR7, PCDHGB2, NR1D1, KIF3B, NR4A3, CISH, IFITM5, AKT2, PDGFB, SLC7A5, THBD, TBX6, AGPAT3, TUBA3C, PTGS2, VCL, PEBP4, KDM6B, NKAP, KIF13B, OTX2, UPF3B, STK26, P2RY2, ZNF366, GHRHR, MAB21L2, NR4A2, CSNK1G2, HYAL2, NEDD4L, SEMA3C, GSK3B, TSC1, ECT2, PPP1R16B, DQX1, NELL2, ARF3, EPHB2, UST, KCNN1, RABGAP1L, CBLN1, ALS2CL, BAG6, SIPA1L3, BTBD3, NUP107, PAFAH1B1, MAP3K5, SYP, FGFR2, HMGA2, ATP6V0D1, UHRF2, ABCA10, AHI1, PALM2AKAP2, BRCA1, CHMP2A, CD58, IRF4, TBC1D20, DLG1, CHEK2, RSL24D1, HOOK3, RABEPK, STEAP2, FCER1G, NUMB, ENTPD1, HAPLN1, HMGCR, MEIS1, MCAM, RRM1, RPL13A, ATG7, DEFB104B, PBK, PNPLA8, YWHAG, ATP6V0A2, OR4E2, RELA, CACNA1C, AP2M1, AKR1A1, EN1, EFHD2, ARHGEF2, SLC8A2, S100A7, SOX11, DNAJA1, PGLYRP3, H2AZ1, TERF1, SAR1B, GRM6, PDGFRB, CEP41, NUS1, OPA1, NUTF2, SEMA3D, CYP17A1, SLC2A2, RSRC1, APOBEC1, GPAM, CITED1, C9orf72, RABGAP1, IGFBP6, PPP2CA, UQCRB, IDH3G, COG2, KIRREL3, GSS, HTR5A, TACR2, NHERF2, AK8, NEFH, SPACA1, ANKRD2, SNX3, MTM1, GNB5, LDHA, TBC1D22B, EDN1, MAP3K14, PGAM1, PTGES3, CEACAM8, INSL3, JAK3, IL1A, PYDC1, GPC6, ISG20L2, PRPF40B, DNM1, PTPN5, DZIP1L, TMEM9, TRNT1, NDN, MRTFB, PRRX1, IFNA10, COBL, OR51T1, CYTH2, DUSP15, LLGL2, LTK, LCP2, USP17L5, HCAR2, MMP3, IRX3, TRAK1, GAS6, LRRC4C, BUB1B, CASP8, KCNN2, TRPM2, STK31, TAF9, ATP6V1B2, MNAT1, SLC25A2, DAB2, CDC23, LRPPRC, DAZ3, TUSC2, TRIM28, SYNE2, ZEB2, GABRA5, USP10, NR2C1, PAWR, REPIN1, SLC1A3, OR5F1, ICAM1, CD52, DNAJC5, CDKN2A, COL4A1, EPCAM, UBE2E1, LRP5, BBC3, RRAGD, ACIN1, BBS4, CPT1B, KLF2, CALR, S100A9, HES1, ASAP1, UBD, NKX2-5, TRAF6, HRG, WDR41, DHH, AFAP1, NUP93, KAT2A, LRP8, MAPKAPK2, TFAP4, ZBTB1, COL2A1, TM9SF1, HAS2, GSTT2B, RALB, PPP3R1, NPR2, OR14C36, CDH4, F2R, APOB, GABRR2, LIMK1, NPAS3, POLR2F, CDKN1B, PTK2, ESR1, IL2, FANCD2, CD27, VDR, FKBP6, OR52E2, FANCF, CCL5, RPP25L, CSNK1A1, RAB10, KATNB1, OTOR, AP1S1, CLEC4E, DIABLO, TMX3, ALCAM, LPXN, ANO10, ZNF488, CTSH, SYT17, MEIS2, HNRNPR, DMRT3, TRPV4, TPST1, TNF, TNFRSF13B, KCNA2, IRAK2, IL5RA, TMEM184A, SLC30A3, PSMA2, PSMB7, MAP1A, ACTL6B, E2F7, RPS6KA2, IRX1, XAB2, GNPAT, ADRA2B, CCR2, FUZ, CCL7, MPRIP, KATNA1, RNF213, DTL, YY1, NGF, F2RL1, VEGFD, GGT7, CAPN3, NUDT5, NT5C3A, SLC35G1, SLC2A8, CARMIL2, APOA1, WHAMM, TIMP1, IFT56
Column: pone.0200003.s006.txt--Unnamed_408

Genes (406): TEAD2, OR2A12, DRD2, ABL1, DEFB105A, CLDN11, UNC13B, DDX56, KCNC4, UHRF1, TPGS2, BAIAP2L1, CWC15, HECTD4, PTPN2, STMN3, MTRF1, ZSWIM4, CNST, SGCE, ST3GAL6, SLU7, MRPL24, TLR9, BAIAP2, PDCD5, H2AC4, VWC2L, DNM1, KCNMB3, RASIP1, INSL3, DRC4, GPR39, PIM1, CTDSPL2, KIRREL1, GPATCH1, RAB11FIP5, LMO7, CREB1, F2R, RPRM, CCL24, ERCC8, MTRR, ITPR2, ARSA, NFKBIA, KCND3, CTSC, LAMB2, IL19, PRKN, CYP2C19, NR1D2, GGTLC2, ADAP1, RHOB, SLC25A36, VLDLR, ITGAD, PTN, CXCL13, SOX30, STAT5B, ACOT13, HYAL3, MMP9, SUMO1, NUP58, MAP2K2, DNAJC13, SCGN, FKBP1B, EPHA3, ATP5MC2, KCNMB4, SRGN, MPZL2, MEF2B, FGF3, EOMES, MGMT, CACTIN, CDC42EP1, PCBP1, TSC2, PKD2L1, KCNE4, CXCR3, SLMAP, SGO1, OR52L1, ISL1, PRKCI, SLC9B2, SKIL, IRX5, F2, TNC, P2RY14, TEX15, PROS1, CXCL12, STAT1, AGPAT5, ZNF740, PRKDC, FASTKD1, LAG3, HOXD10, MYOD1, CCL5, H1-0, PDGFA, SIX6, POLR2G, SLC4A5, STIM2, MAP4, AIDA, C1QC, HDAC5, ATP5PD, RACGAP1, SLC9A1, SLC7A9, GIT1, PSMB11, TIMP2, ERCC2, GBP6, TUBE1, TIGAR, VTCN1, BIRC3, TRIM37, RARA, SLC1A2, TRAF6, MUC5B, GREM1, DCX, NTRK2, JADE1, TUBGCP2, SPIDR, AKIRIN2, SKP1, POLR3C, LPIN1, TGIF1, LYRM4, TFAM, SELL, PLB1, BPTF, ABL2, VDR, KCNIP4, MTNR1B, PPP1R14A, POLR2B, MAFK, DMPK, EPHA4, SLF2, TUBGCP6, CCR2, BMF, SLC2A4, RPS6, PRDM1, CCAR2, DUSP14, TRPV4, SPDYE3, HES3, SMARCAD1, DRD1, STK38, ETS1, ZBTB16, ATP11C, FHL3, ADAMTS5, GDF11, ACTN2, CCDC8, CTSA, DLGAP5, ZBTB38, UBR4, RC3H2, SLC9A5, GBP5, IHH, DYNLRB2, PDGFB, SYK, LGALS3, RASA1, ABCG8, NBL1, SOX1, PTK2B, SLC75A1, F2RL1, SLC44A3, SFRP1, C4BPA, ALDH9A1, CAV3, S100A8, EGF, CABP4, AQP1, RAP1GAP, LMOD2, TBC1D12, OR51B4, ORMDL3, HDGF, LIMA1, CEP19, TINF2, ANKRD17, AMHR2, CXCR2, ESR1, ABCG2, MAK, SH3KBP1, IDI1, TGIF2, COPG2, CCL15, COLEC12, IFITM3, GOPC, GATA3, CTCFL, COL4A6, ABCA5, POLR3D, PTPN11, SLC11A1, FRS2, PSMB7, EDF1, AMPH, HUWE1, HESX1, B2M, IRF2, ZNF580, YES1, NDST1, POU2F3, LMTK1, SUPT3H, GH1, ADRB1, HAUS2, VTI1A, PHACTR2, SOX8, NRDC, MACF1, PI4K2A, RGS12, KIT, KDSR, DNAJB6, CR1, FARP2, UBE2C, SLC22A23, CEP72, CREBBP, COMMD1, DIRAS3, CDX4, S100A1, ACTL6A, ABCG1, ENDOU, TBC1D13, TRIM69, WAS, ABCC5, RPS6KB2, MSH2, PINX1, CASK, MGAT4B, FKBPL, LMX1A, PAQR8, DAB2IP, SLC44A4, KCNC1, TNF, PRPH, CNGA1, MED12, FBXO7, CEP135, PDILT, MVP, MLH3, SNX12, MED1, TMC3, TNFSF13, GPX2, KCNK16, S1PR2, ASPH, NUDT21, TOP2B, EPS8, ITGA2, TRIM59, SRPK2, IKBKB, MARVELD3, ATF3, OR1Q1, PYCR2, KCNN2, PSMB2, RNF11, RPL23, SLC25A38, RPL5, ABCA3, NUP85, EYA1, SPART, MTERF3, CYP4V2, VPS45, ACSL3, TTC19, NDUFS7, MAGEA2, GSTM3, PIWIL3, GATA2, HHLA2, PITPNM1, CA9, NDUFAF1, PTCH1, HLA-DRB4, CACNG4, KCNJ12, SLC25A2, HMGB1, CDCA5, ARHGAP29, CHRM1, CMTM8, IL12B, TRIM71, DIS3L2, TNKS2, ACAT1, CHEK1, FOXD4L1, FOXM1, WDR1, ESPN, ITPRID2, BRSK2, AOPEP, NET1, ASNS, RAD51, PTAFR, HEY2, DEAF1, RARB, IFI27, FBXL14, POFUT3, PRKCD, DEFA3, APOE, RBM10, TSG101, GC, SLITRK3, TLR1, CDC14A, MTG2, TXNDC2, PRPF4, OFD1, LRFN2, LRP5, GNRH1, LRRK2, PIK3C2A
Column: pone.0200003.s006.txt--Unnamed_409

Paper: PMC6049916 (part 96 of 145)
